Source: Rummagene, which extracts columns of genes from supplementary tables. Genes are given as human symbols even where the study used another organism, and not in the table's order.

Genes (43): NDST1 LASP1 SIRT3 DYRK1A ATG3 MAP3K3 ATG9A TLR4 PTEN MAVS ULK1 BNIP3 TREM2 SLC1A2 TET2 ROCK1 GDNF RIPK1 AXIN1 DDIT3 FTH1 SIRT2 KLK7 NPDC1 ANXA5 LRRK2 DAPK1 BCL2 SNCA STAT3 VHL BCL2L11 IGF1 SCRIB SIRT1 HMGA1 KLF4 OSMR SP1 ATXN3 SEPTIN5 ATG5 FBXO45
Column: 10571_2025_Article_1618.nxml-Table_1-Target

Paper: PMC12789343
